Source: Rummagene, which extracts columns of genes from supplementary tables. Genes are given as human symbols even where the study used another organism, and not in the table's order.

Genes (307): AKT1 AKT2 AKT3 AP2A1 AP2A2 AP2B1 AP2M1 AP2S1 APAF1 ARFIP2 ATF2 ATM ATP5F1A ATP5F1C ATP5F1D ATP5F1E ATP5MC1 ATP5MC2 ATP5MC3 ATP5PB ATP5PD ATP5PF ATP5PO BAX BBC3 BCL2L1 BDNF BET1L CACNA1B CAPN1 CAPN10 CAPN11 CAPN2 CAPN3 CAPN5 CAPN7 CAPN8 CAPN9 CAPNS1 CASP1 CASP10 CASP12 CASP14 CASP2 CASP3 CASP4 CASP5 CASP6 CASP7 CASP8 CASP9 CASQ1 CDK5 CDK5R1 CLTA CLTB CLTC CLTCL1 COX4I1 COX5A COX6A1 COX6A2 COX6B1 COX6B2 COX6C COX7A1 COX7A2L COX7B2 COX7C COXFA4 COXFA4L2 CPLX2 CREB1 CREB3 CREB3L1 CREB3L2 CREB3L3 CREB3L4 CREB5 CREBBP CTSD CYCS DCTN2 DCTN4 DLG4 DNAH1 DNAH2 DNAH3 DNAI1 DNAI2 DNAJB1 DNAJC5 DNAL1 DNAL4 DNM1 DNM1L DNM2 DNM3 DYNC1I2 EGF EGFR EP300 GLS GNA11 GNA14 GNA15 GNAQ GNB1 GNB1L GNB2 GNB3 GNB4 GNB5 GNG10 GNG11 GNG12 GNG13 GNG2 GNG3 GNG4 GNG7 GOSR1 GOSR2 GRB2 GRIN1 GRIN2A GRIN2B GRM1 GRM5 HAP1 HDAC1 HDAC10 HDAC11 HDAC2 HDAC3 HDAC4 HDAC5 HDAC7 HDAC9 HIP1 HRAS HSPA14 HSPA2 HSPA4 HSPA5 HSPA6 HSPA8 HSPA9 HTT IFT57 IGF1 IGF1R ITPR1 JUN MAP2K4 MAP2K7 MAPK1 MAPK8 MAPK9 MTOR NAPB NAPG NCOR1 NCOR2 NDUFA10 NDUFA11 NDUFA12 NDUFA2 NDUFA3 NDUFA5 NDUFA7 NDUFA8 NDUFA9 NDUFAB1 NDUFB1 NDUFB10 NDUFB2 NDUFB4 NDUFB5 NDUFB6 NDUFB7 NDUFB8 NDUFB9 NDUFC1 NDUFC2-KCTD14 NDUFS1 NDUFS2 NDUFS4 NDUFS5 NDUFS6 NDUFS7 NDUFS8 NDUFV1 NDUFV2 NDUFV3 NEUROD1 NGF NGFR NRF1 NSF NTRK1 NTRK2 PACSIN1 PDPK1 PIK3C2A PIK3C2B PIK3C2G PIK3C3 PIK3CA PIK3CB PIK3CD PIK3CG PIK3R1 PIK3R2 PIK3R3 PIK3R4 PIK3R5 PIK3R6 PLCB1 PLCB2 PLCB3 PLCB4 POLR2A POLR2B POLR2C POLR2D POLR2E POLR2F POLR2G POLR2H POLR2I POLR2J POLR2K POLR2L PPARG PPARGC1A PPIF PRKCA PRKCB PRKCD PRKCE PRKCG PRKCH PRKCI PRKCQ PRKCZ PRKD1 PRKD3 RACK1 RASA1 RCOR1 RCOR2 RCOR3 REST RILP RPH3A SDHA SDHB SDHC SGK1 SH3GL3 SIN3A SLC25A31 SLC25A4 SNAP25 SNCA SOD1 SOD2 SORT1 SOS1 SOS2 SP1 STX16 STX1A TAF4 TAF4B TBP TBPL1 TBPL2 TCERG1 TFAM TGM2 TP53 UBC UBD UBE2S UCP1 UQCR10 UQCR11 UQCRB UQCRC1 UQCRC2 UQCRFS1 UQCRH UQCRHL UQCRQ VAMP3 VAMP4 VAMP5 VAMP7 VAMP8 VDAC1 VDAC2 VTI1A VTI1B YKT6 ZDHHC17
Column: table_1.xlsx-SNPs_in_the_HD_pathway-Gene
Caption: Click here for additional data file

Paper: PMC5884935
